Paper: PMC6410818 (part 1 of 2)
Source: Rummagene, which extracts columns of genes from supplementary tables. Genes are given as human symbols even where the study used another organism, and not in the table's order.

Column: pnas.1816150116.sd01.xlsx-All_Samples-WGCNA-A1
Genes (655): AADAC ABCB6 ABCD1 ABCG1 ABHD5 ABI3 ABLIM2 ABTB2 ACER2 ACKR2 ACP4 ACSL1 ACSL4 ACVR1 ACVRL1 ADAM12 ADAM15 ADAM8 ADAMTS3 ADAMTSL1 ADCK2 ADCY5 ADGRF4 ADM ADM2 AFF1 AGXT2 AIFM2 AKR1B1 ALAS1 ALPL AMMECR1 AMPD3 ANGPT4 ANO1 ANXA1 ANXA5 AOPEP APOA2 APOBEC2 APOBR AQP11 AQP3 ARHGAP17 ARHGAP18 ARHGAP20 ARHGAP42 ARHGEF28 ARHGEF37 ARL4A ASNS ASS1 ATAD3C ATF3 ATG9B ATOSA ATP10D ATP13A3 ATP1B1 ATP1B3 ATP2A3 ATP2B3 ATP6V0A4 ATP6V1C2 ATXN2 AVPI1 B4GALNT3 BAIAP2 BCL2 BGN BHLHA15 BIN2 BLNK BPGM BRAF BTG1 BTK C10orf95 C11orf96 C1QTNF1 C1orf115 C2CD2 C2CD4D C2orf72 C9 CACNA2D3 CALHM2 CAMKK1 CAPN6 CARD16 CARS1 CASP4 CASZ1 CATSPERB CBFA2T3 CBLB CBLN1 CCDC13 CCDC68 CCDC86 CCIN CCL5 CCNE1 CD200 CD274 CD55 CDH5 CDKL5 CDKN1C CEBPA CEBPB CEP68 CEP85 CGA CGB5 CGB7 CGB8 CGREF1 CHAC1 CHST2 CKB CKMT1A CKMT1B CLDN1 CLDN16 CLEC7A CLIP4 CLMB CLN3 CMPK2 CNNM2 COBLL1 COL21A1 CORIN CPEB4 CPLX4 CPM CRAT CREB5 CRIP1 CRIP2 CRYBA1 CRYBG2 CSF2RB CSGALNACT1 CST1 CTSH CTSL CYP11A1 CYP19A1 CYP2C18 CYP2C9 CYRIA CYTH3 CYYR1 DAB2 DACT2 DCAF12 DENND2D DEPDC1B DEPP1 DHRS2 DHRS9 DHX32 DIO3 DLX3 DLX4 DNAJB9 DOCK8 DPEP2 DPP4 DUSP5 DUSP8 DUSP9 DYSF E2F8 ECM1 EDEM1 EEIG1 EEPD1 EFHD1 EFR3B EGFL7 EHD1 EIF2B2 ELF3 ELFN2 ELMO1 ENDOU ENG ENGASE EPHB4 EPPK1 EPS8L1 EPS8L2 ERN1 ESAM ESRRG ETV4 ETV5 EXTL1 FADS3 FAM131A FAM135A FAM222A FAM3B FAM43A FANCA FANCE FAR2 FBLN5 FBRS FBXO32 FDX1 FER1L5 FGF12 FGF18 FGFR4 FHDC1 FIBCD1 FICD FLVCR2 FMNL2 FNBP1 FNDC3A FOSB FOSL1 FOXA1 FOXI3 FOXN2 FOXO6 FURIN FXYD3 GADD45B GADD45G GALNT2 GAN GATA2 GBGT1 GCM1 GDF15 GDPD5 GFPT2 GJB7 GLA GLTP GNE GNG12 GNGT2 GPR157 GPR160 GPR32 GPR78 GPT2 GRAMD2B GRB7 GREM2 GRHL3 GSTA3 GSTA4 H1-2 H2AC25 H2BC12 H2BC17 H2BC21 H2BC26 HAPSTR1 HDAC5 HERPUD1 HES1 HES2 HEXIM1 HKDC1 HLF HLX HMGCS2 HMOX1 HOPX HPCAL1 HR HRH1 HSD11B2 HSD17B1 HSD3B1 HSPA5 HSPB1 HSPB8 HSPBAP1 HTR1D IDH3A IER2 IFRD1 IGSF5 IL1RAP IL20RB IL27 IL7R INHA INSL4 IQSEC1 ISLR ISM2 ITGA5 ITPR1 JUND KAZN KCNA7 KCNG1 KCNN4 KHK KIAA0040 KIF17 KIF21A KLB KMO KMT2C KRT18 KRT23 KRT80 KYNU LAD1 LARP1B LBP LGALS13 LGALS16 LMO2 LONRF2 LPAR3 LRIG3 LRP8 LVRN LYPD5 MAFA MAFF MAFK MAGI1 MAN1A2 MAN1C1 MAOA MAP1LC3B2 MAPK15 MAST4 MED13 MFSD12 MFSD6 MGAT4A MGLL MICAL1 MICALL2 MIDN MKNK2 MMP15 MMP19 MOCOS MORC4 MPP1 MREG MTM1 MTMR4 MTNR1B MTSS1 MTUS1 MUC15 MUCL1 MVP MYCN MYF6 MYO10 NAT2 NCEH1 NCF4 NCMAP NCOA3 NEB NECTIN3 NEK1 NEURL1 NFE2L3 NIBAN2 NMRK2 NOS2 NOS3 NOSTRIN NR2F6 NR4A1 NR4A3 NRBF2 NSG2 NTF4 NTN1 NUCB2 NUPR1 NUS1 OAF OPHN1 OPN3 OPTC OR2B6 OSMR OTUB2 OVOL1 PAEP PAK3 PALM3 PAQR9 PARM1 PCDH1 PCP4L1 PCSK6 PDIA3 PDK4 PDZD2 PGAP6 PGC PGCKA1 PGF PGPEP1 PHLDA2 PHLPP1 PHOSPHO1 PHYHIP PHYHIPL PID1 PIK3C2B PIM3 PIP5K1C PITPNM2 PKIB PLB1 PLCD3 PLCL2 PLCXD2 PLEKHA6 PLEKHF1 PLPP3 PLXNA1 PMAIP1 POF1B POU2F3 PPARD PPIF PPM1B PPM1D PPM1N PPP1R14C PREX1 PRKAG2 PRKCZ PRLR PROB1 PRR5 PRR9 PSAT1 PSCA PTDSS1 PTGER3 PTPN21 PTPRB PTPRE PUS1 PWWP2B QSOX1 RAB11FIP5 RAB3IL1 RAI14 RANGRF RAP1B RAP1GAP RASA1 RBBP7 RBM24 RCL1 RELL1 RELT RETREG1 RHOBTB1 RHOV RHPN1 RICTOR RILP RIN3 RIPOR2 RIT2 RLBP1 RNF128 RNF149 RPS6KA5 RRBP1 RSAD2 RXYLT1 RYBP S100P SACK1F SACK1G SAT1 SBSN SCARA5 SDC1 SEC11C SELENOT SEMA3G SEMA7A SERPINE1 SESTD1 SGK1 SGPP2 SH2B2 SH2D5 SH3GL2 SH3TC1 SH3TC2 SIAH1 SIK3 SIN3B SLC13A4 SLC15A3 SLC19A1 SLC1A2 SLC20A1 SLC22A11 SLC25A25 SLC25A35 SLC26A2 SLC27A2 SLC2A12 SLC30A2 SLC30A3 SLC38A3 SLC38A6 SLC38A9 SLC3A2 SLC40A1 SLC41A2 SLC43A2 SLC49A4 SLC4A11 SLC52A3 SLC5A10 SLC68A1 SLC6A8 SLC6A9 SLC7A8 SLC9A1 SLC9A2 SLPI SMAD7 SMG8 SMIM43 SMIM9 SMPDL3B SNX27 SORBS1 SPATA13 SPDEF SPDYA SPDYC SPIRE2 SPRY4 SPTLC3 SQLE SQSTM1 SREBF1 SRXN1 ST3GAL4 ST8SIA4 STARD10 STK40 STRA6 STRIP2 STX11 SUSD2 SUSD6 SYNJ1 SYT17 TACC2 TAF13 TAF4B TARS1 TBPL1 TBX20 TBX3 TCL1B TCP11L2 TENT5A TEX30 TFAP2C TFCP2L1 TFEB TFPI TFRC TGFB1 TGFBR2 TGFBR3 THEM5 THSD7A TIGD2 TIGD3 TIMP4 TIPARP TLCD1 TLE2 TLE3 TLE5 TLE6 TMEM37 TMEM40 TMEM74B TMPRSS2 TNFAIP2 TNFAIP3 TNFRSF1B TNS3 TNS4 TOP1 TRABD2A TREM1 TREML2 TRIB1 TRIB3 TRIM9 TRPV2 TTC39A TTC7B TUBA4A TUBB3 TWIST2 TXNRD1 TYRO3 UAP1 UBALD2 ULK1 UNC13D UNC93A USP43 VAV3 VGLL3 VSIR WDR64 WNK2 WNT3A WNT7A WWC1 ZBTB38 ZBTB7C ZC2HC1C ZDHHC14 ZFHX3 ZNF114 ZNF165 ZNF385A ZNF488 ZNF750 ZNF823 ZNF845 ZSCAN4

Column: pnas.1816150116.sd01.xlsx-All_Samples-WGCNA-A2
Genes (31): ALS2CL BBC3 CIMAP3 CMBL COL17A1 CYGB EDA2R FAS FDXR IL32 INKA2 ITGA6 ITIH5 LAMC2 LIF MBOAT1 P4HA2 PHLDA3 PTCHD4 RAP1GAP2 RPS27L RRM2B SFN SPATA18 SYTL1 TNFRSF10A TNFRSF10B TNFRSF10C TP53 TRIM22 ZMAT3

Column: pnas.1816150116.sd01.xlsx-All_Samples-WGCNA-A3
Genes (1179): AAMDC ABCA4 ABCB4 ABCB7 ABCD4 ABI2 ABRAXAS1 ACVR1B ACVR2A ACVR2B ADAM28 ADAMTS18 ADAMTS2 ADD3 ADGRB2 ADORA2B AFAP1 AFAP1L2 AGO4 AGRN AHDC1 AHNAK AIM2 AKT3 ALG10 ALG10B ALX1 AMER1 AMN1 AMY2B ANK3 ANKRD34B ANKRD36 ANKRD50 ANKRD6 ANKRD63 ANKS1A ANKS6 ANTXR1 AP1S2 APAF1 APBB1 APH1B APOBEC3C APOBEC3F APOLD1 ARHGAP29 ARHGAP31 ARHGAP33 ARHGAP35 ARHGEF19 ARHGEF25 ARHGEF39 ARHGEF9 ARMCX2 ARMCX4 ARMH4 ARRDC4 ARSG ARSI ARSK ASPM ASXL1 ATF2 ATF7IP2 ATP5MC2 ATXN1 AURKB AUTS2 B3GALT5 B3GNT9 B4GALNT4 BACE1 BAMBI BBS10 BBS4 BCAS4 BCKDHB BCL11A BCL9 BDH2 BEND5 BEND7 BICD1 BIRC5 BMERB1 BMF BMPR1A BMPR1B BNC1 BNC2 BOC BPHL BRSK1 BTN2A2 BUB1 BUB1B C14orf132 C17orf100 C18orf54 C1RL C1orf54 C20orf96 C4orf46 C5orf46 C8orf33 C8orf88 CA11 CA14 CA3 CA5B CACNA1C CACNB3 CACNG4 CADM1 CADM4 CAMK1G CAMK2A CAPG CAPN2 CAPN5 CAPS CASR CBFA2T2 CBR4 CCBE1 CCDC112 CCDC122 CCDC14 CCDC183 CCDC191 CCDC3 CCDC8 CCDC92 CCNA2 CCNB1IP1 CCND2 CCNG2 CCNJL CCT6B CD24 CD74 CD82 CDC25C CDCA7L CDCA8 CDH10 CDH3 CDIN1 CDK1 CDK14 CDKN1B CDKN2C CDKN3 CDON CELSR1 CENPF CENPH CEP164 CEP170 CEP250 CEP290 CEP44 CEP55 CEP89 CERK CERS6 CFAP20DC CGN CGNL1 CHN1 CHN2 CHST14 CIBAR1 CIMAP1B CIRBP CIT CKAP2 CKAP2L CKMT2 CLCN5 CLDN10 CLEC2D CLIP3 CLK4 CLSTN3 CLTCL1 CLYBL CMTM7 CNDP2 CNKSR3 CNN3 CNTLN CNTN1 CNTN5 CNTNAP4 CNTRL CNTROB COL12A1 COL16A1 COL18A1 COL1A1 COL23A1 COL2A1 COL5A1 COL5A2 COL6A3 COMMD3 COQ8B CPE CPT1C CRB2 CREB3L4 CRELD1 CRLS1 CSPG4 CSRNP3 CST3 CTDSP2 CTDSPL CTF1 CTHRC1 CTNNBIP1 CTNND2 CTPS2 CTTNBP2 CUL7 CUX2 CXADR CXXC4 CYP27C1 CYP2R1 DACT1 DACT3 DBP DCAF7 DCBLD2 DEMA1 DENND11 DENND5B DEPDC1 DET1 DGKE DIPK1B DISP1 DLC1 DLG4 DLGAP5 DLK1 DLK2 DLL1 DLX2 DMC1 DMPK DNAJC4 DNALI1 DNM1 DNMBP DOCK3 DOK4 DPH5 DPPA4 DPYSL3 DRC11 DSP DTNB DTX3 DUSP15 DUSP22 DUSP23 DYNC2LI1 DYNLT2B ECI2 EDNRA EFEMP2 EFHC1 EFNA1 EFNA5 EFNB1 EFNB2 EFNB3 EGLN1 ELMOD1 EMILIN2 EMP2 EMP3 ENOX1 ENPEP ENTPD4 EPB41L2 EPHA3 EPHB2 EPHB6 EPM2AIP1 EPSTI1 ERBB4 ERMAP ETAA1 EYA1 F2R FAH FAHD2B FAM110B FAM111A FAM114A1 FAM131B FAM171A1 FAM227B FAM228B FANCF FARP1 FAXDC2 FBLN7 FBN3 FBXO17 FBXO2 FBXO44 FBXO5 FERMT1 FGD1 FGD5 FGFR2 FGGY FHOD3 FKBP1B FKBP7 FLRT2 FLRT3 FLYWCH2 FN1 FNDC4 FOXK1 FOXM1 FOXN3 FOXO1 FRAS1 FREM1 FREM2 FSIP2 FXR1 FXYD6 FZD1 FZD2 FZD3 FZD6 FZD8 GABRA2 GABRP GALNT5 GALNT6 GALNT7 GANC GAPDH GAPDHS GARNL3 GAS1 GAS7 GCA GCNT2 GFRA1 GJC1 GKAP1 GLB1 GNB3 GNG2 GNLY GOLGA8A GOLGA8B GOLIM4 GPC2 GPC3 GPC5 GPC6 GPR143 GPR155 GPR162 GPR173 GPRASP1 GPRC5B GPX8 GRK5 GSDMB GSN GSTM4 GSTZ1 GTSE1 GUCA1A GUCY1A1 GUCY1B1 GYG1 HABP4 HAND1 HAND2 HAPLN1 HAS2 HAUS4 HCN4 HDAC6 HDAC7 HEBP1 HEPH HFM1 HIPK2 HJURP HLTF HMCN1 HMGA2 HMGB1 HMGB2 HMMR HNMT HNRNPA1L2 HNRNPLL HOMER3 HOOK1 HOXA1 HOXB2 HOXB3 HPS3 HSPG2 HTR1E IFI27L2 IFNGR2 IFT172 IFT46 IFT80 IFT81 IGDCC3 IGFBP2 IGFBP3 IGFBP5 IGFBP7 IGFBPL1 IGIP IKZF1 IKZF2 IL18BP IMMP2L INAFM2 INHBA INTS6L INTU IQCK IQGAP3 IRF4 IRF9 ISCA2 ISL1 ITGB5 ITGB6 JPH1 JPH3 JRKL JUN KANK2 KANK4 KATNAL1 KAZALD1 KCNH8 KCNMA1 KCNQ5 KCNT2 KCTD11 KCTD15 KCTD7 KDM4B KHDRBS2 KIAA1143 KIAA1958 KIF11 KIF13B KIF15 KIF18A KIF18B KIF20A KIF26B KIF2C KIF4A KIFAP3 KIZ KLF11 KLF12 KLF9 KLHDC1 KLHL13 KLHL17 KLHL31 KLHL9 KLK6 KRABD2 KRT19 KYAT1 LANCL1 LAYN LBH LDB2 LDHA LDOC1 LETMD1 LHFPL6 LIMCH1 LIN7B LINGO1 LIPI LIPT2 LMBR1L LMNTD2 LMOD2 LNP1 LOXL2 LPCAT2 LPGAT1 LPP LRATD2 LRCH2 LRFN5 LRP11 LRRC23 LRRC3 LRRN1 LTA4H LTBP4 LY6K LYPD6 LYPD6B LYRM9 LZTFL1 MACIR MACROD1 MACROH2A2 MAD2L1 MAD2L2 MAFB MAGED2 MAGEF1 MAGEH1 MAGI3 MAN1A1 MANBA MANEA MAP3K15 MAP3K6 MAPK8 MAPRE2 MARCKSL1 MARK1 MATCAP1 MBOAT2 MCHR1 MDK MECP2 MED13L MEGF8 MEIS1 MEIS2 MEIS3 MERTK MET METTL24 MEX3A MFAP3L MFGE8 MFHAS1 MGAT2 MICAL3 MINAR1 MIS18BP1 MKI67 MND1 MPC2 MPDZ MPI MSN MSS51 MTCL2 MTMR11 MTR MTURN MTUS2 MXRA5 MXRA7 MYEF2 MYL3 MYO15B MYRF MZT2A N4BP2L1 NAB1 NAT14 NAV2 NBEA NCALD NDE1 NDST1 NEIL2 NEK2 NEO1 NFATC4 NID2 NINL NIPA1 NIPSNAP1 NIPSNAP3B NKAP NKX2-3 NLGN2 NNT NOG NOL3 NOL4 NOL4L NOTCH2 NPNT NR3C1 NREP NSUN7 NTAQ1 NTPCR NTRK2 NUCKS1 NUDT12 NUDT17 NUDT2 NUF2 NUP62CL NUSAP1 NXN NXPH2 NYNRIN OAZ2 OBSCN OCRL OLFM2 ORAI3 ORC6 OSBPL5 OVOL2 P2RY2 P3H2 P3H3 P4HA1 PABPC4L PABPC5 PALLD PALM PAN2 PAPPA2 PAQR8 PARP16 PARP8 PATZ1 PBK PBX1 PBX3 PCBP4 PCDH17 PCDH9 PCDHA2 PCDHA3 PCDHB13 PCDHB14 PCDHB2 PCDHGA11 PCDHGB6 PCDHGB7 PCED1A PCSK1N PDE10A PDE3A PDE3B PDE7A PDE9A PDGFC PDGFRB PDGFRL PDK1 PDLIM4 PDZD7 PDZRN3 PEAR1 PER3 PFKM PGM2L1 PHACTR1 PHF19 PHF21A PHLDA1 PHYHD1 PIEZO2 PIF1 PIGBOS1 PIM2 PINLYP PIP4K2B PJA1 PJVK PKD2 PKDCC PKNOX1 PKP4 PLAG1 PLCD1 PLCG1 PLD1 PLEKHA4 PLEKHA5 PLEKHG5 PLK1 PLPPR3 PLSCR5 PMFBP1 PMP22 PNPLA4 POGLUT3 POLR3GL PPIL3 PPP1R1C PPP1R26 PPP1R3B PPP1R3F PRDM5 PRICKLE2 PRKAB2 PRKD1 PRKN PROCA1 PROX1 PRR15 PRRG4 PRSS16 PRTG PRX PRXL2A PSD3 PSRC1 PSTPIP2 PTAR1 PTBP2 PTGFRN PTGIS PTGR2 PTGR3 PTH1R PTK7 PTMS PTN PTTG1 PVRIG PWWP2A PYGM PYGO1 QSER1 RAB13 RAB32 RAB37 RAB39B RAB40B RAB6B RAI1 RALGPS2 RALYL RANBP17 RARG RASGRF1 RASGRF2 RASL10B RASL12 RAVER2 RB1 RBFOX2 RBM12B RBM41 RBM43 RBM44 RBMS3 RBMX RBP5 RBPMS RCBTB2 RCN3 RESF1 RGL4 RGS4 RIMS2 RIMS4 RIPOR1 RND1 RNF122 RNF145 RNF180 ROR1 ROR2 RRAGB RRAS RSBN1 RSF1 RTKN RTL6 RUBCNL RUNX1T1 RWDD3 RYR2 S100A10 S100A13 S100A16 S100A4 S100PBP SALL2 SALL3 SAMD14 SAP30L SAT2 SATB1 SAYSD1 SBK2 SC5D SCAI SCG3 SCRG1 SCRN1 SCUBE3 SDHAF4 SELENBP1 SELENOV SEMA3A SEMA3C SEMA5A SEMA5B SEMA6C SENP7 SERHL2 SERINC4 SERINC5 SERPING1 SESN3 SETBP1 SETDB2 SEZ6L2 SFR1 SFRP1 SFXN3 SHANK3 SHISA2 SIK2 SIMC1 SIX4 SKA1 SLAIN1 SLC16A2 SLC16A9 SLC24A1 SLC25A27 SLC25A37 SLC27A1 SLC2A13 SLC30A10 SLC35F2 SLC36A1 SLC36A4 SLC37A4 SLC39A13 SLC4A8 SLC9D1 SLFN13 SLFN5 SLIT2 SLIT3 SMAD1 SMAD3 SMAD5 SMARCA1 SMARCD3 SMIM11 SMO SMPX SMTNL2 SNAPC1 SNN SNRNP48 SORL1 SOWAHA SOWAHC SOX11 SOX12 SOX4 SOX5 SOX7 SP4 SPAG16 SPARC SPATA20 SPATA6 SPATA7 SPATS2L SPIN4 SPINDOC SPOPL SPRY1 SPTBN1 SPTBN2 SRD5A1 SRI SRSF12 SSBP2 SSBP3 SSC4D ST6GALNAC6 STAG3 STAP2 STC2 STK26 STK32A STMN1 STOM STOX2 STRADB STX19 STX2 STXBP6 SULF2 SULT1C4 SUPT3H SV2A SVIL SYNDIG1 SYT10 TAC3 TAF9B TANC2 TAS2R4 TATDN3 TBC1D32 TBCA TCEA2 TCEAL3 TCF4 TCF7L1 TCIM TCN2 TCP11L1 TEAD2 TEF TENM4 TESMIN TET1 TEX2 TFAP2B TGFBI TGFBR1 TGIF2 THAP10 THBS3 THNSL2 THRA THY1 TIA1 TLCD4 TLE4 TLN2 TMCC3 TMEFF1 TMEM123 TMEM129 TMEM132E TMEM141 TMEM143 TMEM168 TMEM178A TMEM200A TMEM200B TMEM237 TMEM240 TMEM254 TMEM256 TMEM42 TMEM45A TMEM47 TMEM51 TMEM65 TMEM8B TMEM9 TMEM97 TMEM98 TMLHE TMOD2 TMPPE TMSB15B TMTC2 TMTC4 TNC TNFRSF19 TNFRSF25 TOP2A TOR4A TOX TPM1 TRAF5 TRAIP TRANK1 TRAPPC6A TRIB2 TRIL TRIM45 TRIM55 TRIQK TRMT9B TRO TROAP TRPC1 TRPM4 TSHZ1 TSPAN15 TTC33 TTLL1 TTLL7 TUB TUT4 UACA UBASH3B UBE2C UBL3 UGT3A2 ULK2 UNC5B UNC5C USP12 USP28 USP51 UTRN VAMP1 VAMP4 VANGL2 VASN VILL VIM VIT VMAC VSIG10L VTCN1 VWA2 VWA5A WASF1 WDR35 WDR54 WDR86 WFIKKN1 WIPF1 WIPF3 WNT6 WWC3 XTBD1 XXYLT1 YAP1 YEATS2 YPEL1 YPEL3 ZBED8 ZBTB26 ZBTB39 ZBTB44 ZBTB8A ZBTB8B ZC3H12C ZC3H6 ZC4H2 ZDBF2 ZFP14 ZFP30 ZFP37 ZFP90 ZHX2 ZKSCAN7 ZKSCAN8 ZMAT1 ZMIZ1 ZMYM3 ZMYND11 ZNF100 ZNF117 ZNF12 ZNF124 ZNF132 ZNF135 ZNF138 ZNF154 ZNF16 ZNF160 ZNF175 ZNF181 ZNF182 ZNF185 ZNF189 ZNF197 ZNF214 ZNF226 ZNF248 ZNF25 ZNF250 ZNF253 ZNF260 ZNF266 ZNF273 ZNF280D ZNF286A ZNF287 ZNF302 ZNF318 ZNF32 ZNF334 ZNF343 ZNF354C ZNF358 ZNF382 ZNF391 ZNF395 ZNF397 ZNF429 ZNF43 ZNF430 ZNF433 ZNF441 ZNF445 ZNF449 ZNF462 ZNF467 ZNF48 ZNF483 ZNF496 ZNF501 ZNF503 ZNF506 ZNF512 ZNF514 ZNF516 ZNF519 ZNF521 ZNF550 ZNF555 ZNF559 ZNF568 ZNF577 ZNF585B ZNF594 ZNF595 ZNF599 ZNF606 ZNF607 ZNF608 ZNF614 ZNF615 ZNF618 ZNF625 ZNF627 ZNF629 ZNF641 ZNF660 ZNF678 ZNF680 ZNF682 ZNF699 ZNF708 ZNF711 ZNF714 ZNF730 ZNF737 ZNF772 ZNF775 ZNF785 ZNF827 ZNF844 ZNF846 ZNF85 ZNF862 ZSCAN2 ZSCAN23 ZSCAN26 ZSCAN30 ZSWIM6 ZXDA

Column: pnas.1816150116.sd01.xlsx-All_Samples-WGCNA-A4
Genes (402): ACTC1 ADAM33 ADAMTS12 ADAMTS15 ADAMTS18 ADAMTS9 AEBP1 ALOX15 ANGPTL2 ANKS6 ANTXR1 AP1S2 APBA2 ARHGAP35 ARL10 ARMH4 ARSJ BAHCC1 BCAS4 BCKDHB BDKRB2 BIRC5 BMP2 BMP5 BNC1 BUB1 C14orf132 C1orf198 C5 C8orf33 CACNA1C CACNA2D1 CADM4 CALHM5 CAVIN3 CCDC80 CCDC88A CCDC92 CCL2 CCNJL CD248 CDC25A CDCA8 CDH11 CDH13 CDH2 CDH6 CDIP1 CDK14 CDKN3 CENPF CENPV CEP55 CERK CGNL1 CHN1 CHST14 CHST15 CHSY3 CKAP2L CLDN15 CLIP3 CLSTN2 CNKSR3 CNTLN CNTNAP1 COL11A1 COL18A1 COL2A1 COL3A1 COL4A6 COL5A2 COL6A2 COL8A1 COLGALT2 CPXM1 CRB2 CRLS1 CRMP1 CSDC2 CSPG4 CSRP2 CTNNA3 CTNND2 CTXN1 CYTL1 DACH1 DACT3 DCBLD2 DCHS1 DES DIPK2A DKK3 DLGAP5 DMPK DPYSL5 DTNA DYNLT2B DZIP1 DZIP1L EDIL3 EFEMP2 EFNA5 EFNB3 EHBP1 EHD2 ELAVL2 ELK3 ELN EMILIN1 EMP1 ENO3 ENOX1 EPDR1 ETS1 FAT3 FBXL7 FERMT1 FGF2 FHL1 FKBP7 FLRT3 FOXC1 FOXM1 FSHR FXYD6 FZD2 FZD8 GABRG3 GALNT10 GALNT5 GATA4 GDAP1 GDF6 GLI2 GMPR GOLIM4 GPC2 GPR161 GPR176 GPR19 GPRASP1 GREM1 GTSE1 GYPC HABP4 HACD1 HAND1 HAND2 HAPLN1 HDAC7 HMCN1 HMGB1 HNRNPLL HSPB7 HTR1B IFFO1 IFT81 IKBIP INAFM2 ITGA11 ITGA8 ITGAV JPH1 KANK2 KATNAL1 KCNH7 KCNJ3 KCTD12 KCTD15 KDR KIF13B KIF18B KIF4A KIF5C KIRREL1 KITLG KLF12 LARP6 LBH LEF1 LIMD2 LIX1 LIX1L LOC728392 LOX LPAR1 LPGAT1 LPL LRATD2 LRCH2 LRP1B LRP2 LRRC3B LRRC49 LRRC8C LRRN1 LRRN3 LRRN4 LYPD6 MAB21L2 MACROH2A2 MAD2L1 MAP3K6 MEF2C METRN MEX3B MFGE8 MGARP MGAT2 MMP11 MRC2 MSN MSRB3 MSX1 MXRA7 MYBL2 MYH7 MYL3 MYL4 MYL7 MYLK3 MYOZ1 MYOZ2 MYRF NAALAD2 NAP1L2 NAP1L3 NBEA NCS1 NDE1 NDNF NDST1 NES NEXN NIPAL4 NME4 NOTCH2 NPFFR2 NPR2 NR2F1 NUAK1 NUDT11 NXN NXPE3 NXPH2 OGDHL OLFML1 ORC6 PALLD PBK PCBP4 PCDH10 PCDH7 PCDHGB6 PCDHGC3 PDE3A PDGFRA PFKFB3 PFKM PGM5 PHF19 PKD2 PLA2G4C PLAGL1 PLAT PLCB4 PLCG1 PLEKHO1 PLK1 PLN PM20D2 PODXL POPDC1 POPDC2 POSTN PPP2R2B PRAG1 PRICKLE1 PRSS35 PRTFDC1 PTH1R PTPN13 PTPRD RAB32 RAI1 RASA3 RASL10B RB1 RBM20 RBMS3 RBP1 RCAN2 RCBTB2 RELN RGS4 RGS5 RIPOR1 RND1 RNF145 RNF150 RRAGD RUNX1T1 S100A13 SACS SAMD11 SAMD5 SAP30 SBSPON SCARF2 SDC2 SEMA3A SEMA3D SEMA5A SHROOM3 SKA1 SLC16A9 SLC29A4 SLC35G2 SLC4A8 SLC5A7 SLIT2 SMAD3 SMARCD3 SMO SMOC2 SMYD1 SNCAIP SNN SNTA1 SPC25 SPINDOC SPRED1 SPTBN2 SRSF12 SSBP3 ST6GALNAC3 ST8SIA2 STMN1 STOX2 STX18 STX2 SULF1 SUSD5 SVIL SYNM SYNPO2L SYT10 SYT11 TAF9B TBX18 TCEAL5 TCF7 TECRL TEK TEX2 TGFB2 THBS3 TMEM119 TMEM237 TMEM88 TMEM98 TMSB15A TMSB15B TNC TNNI1 TNNT2 TNS1 TOX TP53I3 TRAF5 TRNP1 TRPC4 TSC22D3 TSPAN18 TUBA1A TUBB2B TYRP1 UACA UCHL1 UHRF1 UNC45B UNC5B UNC5D VASH1 VAT1L VCAN VIM WASF3 WDR35 WFIKKN1 WNT5B XIRP1 ZCCHC24 ZEB1 ZEB2 ZNF185 ZNF462 ZNF512 ZNF641 ZNF804A ZNF853

Column: pnas.1816150116.sd01.xlsx-All_Samples-WGCNA-A5
Genes (163): ABLIM1 ACTA2 ACTC1 ADAMTS12 ADAMTS15 ADAMTS5 ADAMTS9 ADGRL4 AKAP12 ANKRD1 ANO4 ARAP3 ARSJ ART4 BOK CADM3 CALHM5 CAV2 CAVIN1 CCDC80 CCL2 CCN1 CCN2 CCND1 CD248 CD44 CDH11 CDH13 CDH2 CDIP1 CHSY3 CLDN11 CNN1 COL4A1 COL8A1 DCHS1 DDAH1 DIPK2A DKK3 DTNA EDN1 ELAVL2 ELOVL2 EMP1 ENC1 EPDR1 ETS1 F3 FAS FBLN2 FBN1 FGF1 FILIP1 FILIP1L FLI1 FRMD6 FSCN1 FSHR GALNT10 GASK1B GDAP1 GLI2 GLIPR1 GLIPR2 GPR176 GREM1 GYPC HACD1 HDAC9 ICAM1 IFFO1 IKBIP IL32 ITGA11 ITGA3 ITGAV JPH2 KIRREL1 KITLG KLHL4 L1CAM LIMS2 LIX1L LMCD1 LOC728392 LOXL1 LRRC32 LTBP2 MAMDC2 MAP1B MAP3K7CL MICAL2 MRC2 MSRB3 MYL4 MYL9 MYOZ2 NAP1L3 NCS1 NES NEXN NHERF2 NIPAL4 NNMT NOX4 NPPB NQO1 NTN4 NUAK2 NXPE3 OLFML2A OXTR PAPPA PAPSS2 PCDH7 PDCD1LG2 PLA2G4C PLAT PLCB4 PODXL POPDC1 POPDC2 PRICKLE1 PRSS23 PRSS35 PTPRD PTPRN RFTN1 RGS5 RHOJ RTL5 SHROOM3 SLC18A3 SLC2A6 SLC35G2 SPEG SPP1 ST6GALNAC3 ST8SIA2 STMN3 SYNM TAGLN TAGLN2 TBX18 TCEAL7 TEK TENM2 TGFB1I1 TGFB2 TGM2 THBS1 TLR4 TNNT2 TP53I3 TPM2 TRPC4 TSPAN11 TUBA1A TUBB6 VAT1L WNT5A XIRP1 ZEB2

Column: pnas.1816150116.sd01.xlsx-CTL-WGCNA-CTL1
Genes (416): ABLIM1 ACTA2 ACTC1 ADAM33 ADAMTS12 ADAMTS15 ADAMTS18 ADAMTS9 ADD3 ADORA2B AEBP1 AFAP1L2 AFF3 AKAP12 ALOX15 ANKRD1 ANTXR1 ANTXR2 AP1S2 ARAP3 ARL10 ARSI ARSJ ART4 AXL BCKDHB BMP2 BMPER BNC1 BOK BRINP1 BRIP1 C1orf198 C5 C7orf57 CACNA1C CACNA2D1 CADM1 CALHM5 CAMK2A CAVIN3 CBLN2 CCDC18 CCDC80 CCDC88A CCL2 CCN1 CCN2 CD248 CDH11 CDH13 CDH2 CDH6 CDH8 CDIN1 CDIP1 CEP112 CEP164 CGNL1 CHSY3 CKMT2 CLCF1 CLDN10 CLDN15 CLSTN2 CNN1 CNTLN CNTNAP1 COL11A1 COL18A1 COL3A1 COL4A6 COL5A1 COL5A2 COL8A1 COLGALT2 COPZ2 CPE CRB2 CRLS1 CSDC2 CSRP2 CXCR4 DAPP1 DCBLD2 DDAH1 DDR2 DENND2B DES DGKH DHRS4L2 DIPK2A DKK3 DPYD DPYSL2 DTNA DZIP1 DZIP1L EDIL3 EDN1 EFEMP2 EGR1 EHD2 ELAVL2 ELK3 ELN EMP1 EPDR1 ETS1 FABP3 FBXL7 FERMT1 FGF2 FHL1 FILIP1 FLNC FSHR FZD2 FZD8 GABRA5 GABRG3 GABRP GALNT10 GALNT5 GALNT7 GASK1B GDAP1 GDF6 GK GLIPR1 GLIPR2 GMPR GNB3 GOLIM4 GPR161 GPR176 GPR19 GPR85 GPRASP1 GREM1 GSTT1 GYPC HACD1 HAND1 HDGFL3 HECTD2 HEMK2 HSPB7 HTR1B IFFO1 IKBIP INAFM2 IP6K3 IQGAP3 ITGA11 ITGA8 ITGAV IVNS1ABP JPH1 JPH2 JUN KANK2 KATNAL1 KCNH7 KCNJ15 KCNJ6 KCNQ5 KCTD12 KIF13B KIF23 KIF5C KIRREL1 KITLG KLHL4 LARP6 LAYN LEF1 LIMD2 LIMS2 LIX1 LIX1L LMCD1 LMOD1 LOC391322 LOC728392 LOXL1 LPAR1 LPCAT2 LPGAT1 LPL LRATD2 LRCH2 LRP2 LRRC32 LRRC3B LRRC49 LRRC8C LRRN2 LRRN3 LRRN4 LUM LYPD6B LYSMD2 MAB21L2 MAMDC2 MAP1B MAP3K6 MAP9 MARCKS MATN3 MEF2C MEOX1 MMP11 MOXD1 MPDZ MRC2 MSN MSRB3 MYBL1 MYL3 MYL4 MYL7 MYL9 MYLK3 MYO1D MYOCD MYOZ1 MYOZ2 MYRF NAP1L3 NCS1 NDNF NDST1 NDST3 NES NEXN NIBAN1 NIPAL4 NKX3-1 NNMT NNT NOG NOTCH2 NOX4 NPFFR2 NPR2 NR0B1 NTRK2 NUAK1 NXPE3 NXPH2 OGDHL OLFML1 OXGR1 PALLD PALM2AKAP2 PCBP4 PCDH7 PCDH9 PCDHAC2 PCDHGC3 PDE3A PDGFRB PDLIM7 PEAR1 PHF19 PHLDB2 PKD2 PLA2G4C PLA2G7 PLAGL1 PLAT PLCB4 PLD5 PLEKHG5 PLEKHO1 PLN PLXNC1 PM20D2 PODXL POPDC1 POPDC2 PPP1R1C PRAG1 PRICKLE1 PRR16 PRR5L PRRT4 PRSS23 PRSS35 PTGS2 PTH1R PTPRD PTPRN RAB32 RAI1 RAMP2 RASA3 RASSF4 RBMS3 RCAN2 RCBTB2 RELN RFTN1 RGS5 RIMS2 RIPOR1 RND3 RNF145 ROR1 RPS6KA2 RRAGD RUNX1T1 S100A10 S100A13 S100A3 S1PR3 SACS SAMD5 SANBR SBSPON SCARF2 SCGB1A1 SEMA3A SEMA3D SEMA5A SERTAD4 SFRP2 SHROOM3 SLC16A9 SLC18A3 SLC35G2 SLC4A8 SLC5A7 SLIT2 SMAD3 SMARCD3 SMCO3 SMIM10 SMOC2 SMYD1 SNAI2 SNCAIP SNN SPEG SRSF12 ST6GALNAC3 STOX2 STX18 SULF1 SUSD5 SYNE1 SYNM SYNPO2L SYT10 SYT11 SYT9 TBX18 TCEAL7 TCF7 TEK TENM2 TEX2 TGFB1I1 TGFB2 TGFB3 TGFBR1 TGM2 THBS1 THBS3 TM6SF1 TMEM117 TMEM171 TMEM237 TMEM88 TMEM98 TMSB15B TMX4 TNC TNFSF15 TNFSF4 TNNI1 TNNT2 TNS1 TOX TPM1 TPM2 TRPC4 TUBA1A TUBB6 TYRP1 UACA UCHL1 UGCG UNC45B UNC5B VASH1 VAT1L VEGFC VWA5A WDR35 WNT5A WNT5B XIRP1 XKR4 ZBED2 ZCWPW1 ZEB2 ZNF185 ZNF385B ZNF462 ZNF641 ZNF682 ZNF711 ZNF804A ZNF853

Column: pnas.1816150116.sd01.xlsx-CTL-WGCNA-CLT2
Genes (146): ABLIM1 ACTA2 ADAM33 ADAMTS12 ADAMTS5 ADGRL4 AKAP12 ALS2CL ANKRD1 ANKRD2 ARSJ ART4 BMP6 BOK CAV2 CAVIN1 CCDC80 CCN1 CCN2 CCND1 CD248 CD44 CDH13 CDKN2A CLDN11 CNN1 COL4A1 COL8A1 CORO6 COXFA4L3 CPA4 CSRP1 CXCR4 DDAH1 DENND2B DKK3 DPYSL2 DTNA EDN1 ELOVL2 EMP1 ENC1 EXT1 F3 FAS FBN1 FGF1 FILIP1L FLI1 FRMD6 FSCN1 GASK1B GCNT4 GLIPR1 GLIPR2 GPR176 GREM1 GYPC HACD1 HDAC9 HEG1 IKBIP IL11 IL32 IP6K3 IRF8 ITGA11 ITGA3 ITGAV JPH2 KLHL4 L1CAM LIMS2 LMCD1 LRRC32 LTBP2 MAMDC2 MAP1B MCAM MICAL2 MSRB3 MT1X MT2A MYBL1 MYL9 NES NEXN NHERF2 NIBAN1 NNMT NOX4 NPPB NR0B1 NT5E NTN4 NUAK2 OLFML2A OXTR PAPPA PAPSS2 PDCD1LG2 PDLIM7 PHLDB2 PODXL POPDC2 PRR5L PRSS23 PTPRN RAP1GAP2 RASA3 RFTN1 RHOJ RND3 RTL5 RUNX2 SERPINB7 SH2B3 SLC18A3 SLC2A6 SLC35G2 SNAI2 SNAP25 SPEG SPP1 SRPX2 ST6GALNAC3 SYT16 TAGLN TBX18 TCEAL7 TEK TENM2 TGFB1I1 TGFB2 TGM2 THBS1 TIMP3 TLR4 TP53I11 TPM2 TSPAN11 TUBB6 UCN2 WNT5A ZBED2 ZEB2

Column: pnas.1816150116.sd01.xlsx-CTL-WGCNA-CLT3
Genes (158): ACKR3 ADGRB2 ADRA1B AIM2 ALPK3 ANKRD36B ANKS1A APOBEC3C AQP1 ARHGAP29 ARHGAP31 ARRDC4 ARSI ASAP2 AXL BOK BST1 C5orf46 C8orf58 CACNG4 CADM1 CAPN2 CAV2 CCDC183 CCDC191 CD109 CDH13 CIRBP CLCF1 CLTRN COL12A1 COL16A1 COL18A1 COL1A2 COL7A1 CSDC2 CST6 CUX2 CYP26A1 DDB2 DOCK3 DPYSL2 DPYSL3 EFNB1 EGLN1 EHD2 ELK3 EMP3 F2R FAM114A1 FBXO2 FLNC FN1 GNAO1 GPR143 GPRC5A GSN IGDCC4 IGFBP2 IGFBP7 IL32 INHBA INKA2 IP6K3 ITGA2 ITGA3 ITGAV ITGB6 KATNAL1 KCNK6 KCTD1 KDM4B KLF6 KRT17 LAMC2 LCAT LOXL2 LRP11 MEDAG MEGF6 MICAL3 MMP2 MTMR11 MYH14 MYO1D NCALD NEK6 NFATC2 NGF NIPSNAP3B NKAIN4 NKX3-1 NOXA1 NPPB NR3C1 NUDT7 NYNRIN OLFML2A P4HA2 PCSK1N PDGFRB PDLIM1 PDLIM4 PEAR1 PIK3CD PJVK PLA2R1 PLAC8 PLAU PLAUR PLCD1 PLP2 PTGFRN RASGRF2 RFTN1 RNF223 RRAS S100A10 S100A4 S100A6 SCD5 SFN SFRP1 SFRP2 SLC6A4 SLCO2A1 SLIT3 SLITRK6 SMAD3 SNRPN SPATS2L SPINK1 SPNS2 STXBP6 STYK1 SULF2 SYNE1 SYTL1 TCIM TGFBI THBS2 THBS3 TMEM45A TMOD2 TNFSF15 TSPAN2 TUBA1A UBASH3B UBL3 UGCG USP44 VAMP1 VASN ZNF185 ZNF25 ZNF280D ZNF441 ZNF699

Column: pnas.1816150116.sd01.xlsx-CTL-WGCNA-CTL4
Genes (1108): AAMDC ABCA4 ABCB4 ABCB7 ABI2 ABRAXAS1 ACAP1 ACVR1B ACVR2A ACVR2B ADAM18 ADAM28 ADAMTS18 ADAMTS2 ADD3 ADGRB2 ADGRL2 ADORA2B AFAP1L2 AGO4 AHDC1 AHNAK AKAP7 AKT3 ALG10B ALX1 AMER1 AMN1 AMY2B ANK3 ANKRD34B ANKRD36 ANKRD50 ANKRD6 ANKRD63 ANKS1A ANKS6 ANTXR1 ANTXR2 AP1S2 APAF1 APBB1 APOBEC3F APOLD1 ARAP2 ARHGAP29 ARHGAP31 ARHGAP33 ARHGAP35 ARHGAP6 ARHGEF19 ARHGEF25 ARHGEF9 ARL10 ARMCX2 ARMH4 ARRDC4 ARSD ARSG ARSK ASAP2 ASPHD1 ASPM ASXL1 ATF2 ATP2B1 ATP8B2 ATXN1 AURKB AUTS2 B3GALT5 B3GNT9 B4GALNT4 BACE1 BACH2 BAMBI BBS10 BCKDHB BCL11A BCL7C BCL9 BDH2 BEND5 BEND7 BICD1 BIRC5 BMERB1 BMF BMP2 BMP5 BMPR1B BNC1 BNC2 BOC BRSK1 BTN2A2 BUB1 BUB1B C14orf132 C14orf39 C17orf100 C18orf54 C1orf198 C1orf54 C4orf46 C8orf33 C8orf88 CA11 CA14 CA3 CA5B CACHD1 CACNA1C CACNA2D1 CACNB3 CACNG4 CADM1 CADM4 CAMK1G CAMK2A CAPN2 CAPN5 CASR CAVIN4 CCBE1 CCDC122 CCDC191 CCDC3 CCDC8 CCDC88A CCNA2 CCNB1IP1 CCND2 CCNG2 CCNJL CCT6B CD24 CD37 CD74 CD82 CDC25C CDC7 CDCA7L CDCA8 CDH10 CDH3 CDIN1 CDK1 CDKN1B CDKN2C CDKN3 CDON CDPF1 CENPF CENPH CEP164 CEP170 CEP250 CEP290 CEP44 CEP55 CEP57L1 CEP89 CERK CERS4 CETN3 CFAP20DC CGN CGNL1 CHN1 CHN2 CHST15 CIBAR1 CIMAP1B CIRBP CIT CKAP2 CKAP2L CLCN4 CLCN5 CLDN15 CLEC2D CLIP3 CLSTN3 CLTCL1 CLTRN CMTM7 CNDP2 CNKSR3 CNN3 CNTLN CNTN1 CNTN5 CNTNAP4 CNTRL CNTROB COL16A1 COL1A1 COL23A1 COL2A1 COL5A1 COL5A2 COL6A2 COL6A3 COMMD3 COQ8B CPE CPS1 CPT1C CRABP2 CRB2 CREB3L4 CRELD1 CRLS1 CSPG4 CSRNP3 CSRP2 CTDSP2 CTF1 CTHRC1 CTNNA3 CTNND2 CTPS2 CTTNBP2 CUL7 CXADR CXXC4 CYP27C1 CYP2R1 CYP46A1 DACT1 DACT3 DBP DCBLD2 DENND11 DENND2A DENND5B DEPDC1 DET1 DGKE DGKH DIAPH2 DIPK1B DISP1 DLC1 DLG4 DLGAP5 DLK1 DLK2 DLL1 DMC1 DMPK DNM1 DNMBP DOCK3 DOK4 DOK5 DPPA4 DPYSL3 DRC11 DTNB DTX3 DUSP22 DUSP23 DYNC2LI1 DYRK4 ECI2 EDNRA EFEMP2 EFNA1 EFNA5 EFNB1 EFNB2 EFNB3 EGLN1 EIF5A2 ELMOD1 EMP2 EMP3 ENOX1 ENPEP ENTPD4 EPB41 EPB41L2 EPHA3 EPHB2 EPHB6 EPM2AIP1 EPSTI1 ERBB4 ERMAP ETAA1 EYA1 F2R FAH FAM110B FAM114A1 FAM131B FAM171A1 FAM171A2 FAM227B FARP1 FAXDC2 FBLN7 FBN3 FBXL2 FBXO16 FBXO17 FBXO27 FBXO36 FBXO44 FBXO5 FERMT1 FGD1 FGD4 FGD5 FGFR2 FGGY FHOD3 FKBP1B FKBP7 FLRT2 FLRT3 FNDC4 FNDC5 FOXK1 FOXM1 FOXN3 FOXO1 FRAS1 FREM2 FST FUT8 FXR1 FXYD6 FZD1 FZD2 FZD3 FZD4 FZD6 FZD8 GABRA2 GABRP GAD1 GALNT5 GALNT6 GALNT7 GANC GARNL3 GAS1 GAS7 GCA GCNT2 GDF6 GFRA1 GJC1 GKAP1 GLB1 GLI3 GNB3 GNG8 GNLY GOLGA8A GOLGA8B GOLIM4 GPC2 GPC3 GPC5 GPC6 GPR143 GPR155 GPR161 GPR173 GPR63 GPRC5B GPX8 GREB1 GRIA4 GRK5 GSDMB GSTM4 GTSE1 GUCA1A GUCY1A1 GUCY1B1 HABP4 HAND1 HAND2 HAPLN1 HCN4 HDAC6 HDGFL3 HEBP1 HECTD2 HEMK2 HEPH HIP1 HIPK2 HJURP HLTF HMCN1 HMGA2 HMGB1 HMGB2 HMMR HNMT HOMER3 HOOK1 HOXA1 HOXB2 HOXB3 HSF2 HSPB2 HSPB7 HTR1E IFI27L2 IFNGR2 IFT172 IFT46 IFT80 IFT81 IFTAP IGDCC3 IGFBP2 IGFBP3 IGFBP5 IGFBP7 IGFBPL1 IGIP IGLON5 IKZF1 IMMP2L INAFM2 INHBA INTS6L INTU IQCC IQCK IQGAP3 IRF4 IRF9 IRX3 ISCA2 ISL1 ITGB5 ITGB6 ITPKB IVNS1ABP JDP2 JPH1 JPH3 JUN KANK2 KANK4 KCNMA1 KCNQ5 KCNT2 KCTD11 KCTD15 KCTD7 KDM4B KIAA1958 KIF11 KIF13B KIF15 KIF18A KIF18B KIF20A KIF23 KIF26B KIF2C KIF4A KIZ KLF12 KLF9 KLHL13 KLHL31 KLHL9 KLK6 KRABD2 KRT19 KRTDAP KYAT1 LANCL1 LARP6 LAYN LBH LCORL LDB2 LECT2 LETMD1 LGALS1 LGALS3 LGI1 LHFPL6 LIMCH1 LINGO1 LMBR1L LMNTD2 LNP1 LOX LPAR1 LPCAT2 LPGAT1 LPP LRATD2 LRCH2 LRFN5 LRP11 LRP12 LRRC3 LRRC49 LRRC75B LRRN1 LTA4H LTBP4 LY6K LYPD6 LYPD6B MACROD1 MACROH2A2 MAD2L1 MAGEH1 MAGI3 MAN1A1 MANBA MANEA MAP3K15 MAP9 MAPK8 MAPRE2 MARCKSL1 MARK1 MBOAT2 MCHR1 MDK MECP2 MED13L MEF2A MEIS1 MEIS2 MEIS3 MERTK MET METTL24 MEX3A MFGE8 MICAL3 MID1 MINAR1 MIS18BP1 MKI67 MLF1 MLXIP MORN4 MPDZ MSI1 MSLN MSN MTCL2 MTR MTURN MTUS2 MXRA5 MYEF2 MYL3 MYO15B MYRF N4BP2L1 NAB1 NAT14 NAV2 NBEA NCALD NDE1 NDST1 NECAB1 NEIL2 NEK2 NEO1 NFATC4 NHSL2 NID2 NINL NIPA1 NIPSNAP1 NIPSNAP3B NKX2-3 NLGN2 NNT NOG NOL4 NOL4L NOTCH2 NOVA1 NPFFR2 NPNT NPR2 NSUN7 NTRK2 NUAK1 NUCKS1 NUDT11 NUDT12 NUDT7 NUF2 NUP62CL NUSAP1 NXN NXPH2 NYNRIN OAZ2 OBSCN OCRL OLFM2 ORAI3 ORC6 OSBPL5 OVOL2 P2RY2 P3H3 P4HA1 PAAF1 PABPC4L PABPC5 PALLD PALM PAPPA2 PAQR8 PARP8 PATZ1 PBK PBX1 PBX3 PCBP4 PCDH17 PCDH18 PCDH8 PCDH9 PCDHA2 PCDHB13 PCDHB14 PCDHGA10 PCDHGA11 PCDHGB6 PCDHGB7 PCNX1 PDE10A PDE3A PDE3B PDE7A PDE9A PDGFC PDGFRB PDK1 PDLIM4 PDZRN3 PELI1 PER3 PGM2L1 PHF19 PHF21A PHLDA1 PHYHD1 PIEZO2 PIF1 PIGBOS1 PIM2 PINLYP PIP4K2B PIP4P2 PJA1 PJVK PKD2 PKDCC PKNOX1 PKP4 PLAG1 PLCD1 PLCG1 PLEKHA4 PLEKHA5 PLEKHG5 PLEKHO1 PLK1 PLPPR3 PLSCR5 PMP22 POGK POGLUT3 POLR3GL PPP1R1C PPP1R26 PPP1R3F PPP2R2B PRDM5 PRICKLE2 PRKAA2 PRKAB2 PRKD1 PROCA1 PROX1 PRR15 PRRG4 PRTG PRX PRXL2A PSD3 PSRC1 PTAR1 PTBP2 PTGFRN PTGIS PTGR3 PTH1R PTK7 PTMS PTN PTP4A3 PTPDC1 PTPRS PTTG1 PVRIG PWWP2A PYGM PYGO1 RAB32 RAB37 RAB39B RAB40A RAB6B RAI1 RALGPS2 RALYL RAMP1 RAMP2 RARB RARG RASGRF1 RASL10B RASL12 RAVER2 RBFOX2 RBM12B RBM44 RBMS3 RBMX RBP1 RBP5 RCAN2 RCBTB2 RCN3 RELN RESF1 RGL4 RGS4 RHNO1 RIMS2 RIMS4 RIN1 RIPOR1 RNASEL RND1 RNF122 RNF145 RNF150 RNF180 ROR1 ROR2 RRAGB RRAGD RRAS RSBN1 RSF1 RTKN RUBCNL RUNX1T1 RWDD3 RYR2 S100A10 S100A13 S100A4 SALL2 SALL3 SAMD14 SANBR SAP30L SATB1 SAYSD1 SBK2 SC5D SCAI SCG3 SCMH1 SCN8A SCRG1 SCRN1 SCUBE3 SEMA3A SEMA3C SEMA5A SEMA5B SEMA6C SENP7 SERINC4 SERPING1 SESN3 SETBP1 SETDB2 SEZ6L2 SFR1 SFXN3 SH3RF1 SHANK3 SHISA2 SIMC1 SIX4 SKA1 SLC16A2 SLC16A9 SLC25A17 SLC25A27 SLC25A37 SLC29A4 SLC2A13 SLC30A10 SLC30A4 SLC35E2B SLC35F2 SLC36A1 SLC36A4 SLC4A8 SLC9D1 SLFN13 SLFN5 SLIT2 SLIT3 SLITRK6 SMAD1 SMAD5 SMARCA1 SMARCD3 SMO SMOC1 SMPX SMTNL2 SNAPC1 SNN SNRNP48 SORL1 SOWAHA SOWAHC SOX11 SOX12 SOX21 SOX4 SOX5 SOX7 SP4 SPAG16 SPARC SPATA6 SPATA7 SPATS2L SPIN2B SPIN4 SPINDOC SPOCK1 SPOPL SPRED1 SPRY1 SPTBN2 SRC SRD5A1 SRI SRSF12 SSBP2 SSBP3 SSC4D ST6GALNAC6 STAG3 STAP2 STC1 STK26 STK32A STOM STOX2 STRADB SULT1C4 SUPT3H SV2A SYCE2 SYT10 SYT11 TAC3 TANC2 TATDN3 TBC1D32 TBCA TBKBP1 TCEA2 TCEAL3 TCEAL5 TCF4 TCF7L1 TCIM TCOF1 TCP11L1 TEAD2 TEF TENM4 TESMIN TFAP2B TGFBI TGFBR1 TGIF2 THAP2 THBS3 THNSL2 THRA THY1 TLCD2 TLCD4 TLE4 TLN2 TMCC3 TMEFF1 TMEM129 TMEM132E TMEM141 TMEM143 TMEM168 TMEM178A TMEM200A TMEM200B TMEM237 TMEM240 TMEM254 TMEM256 TMEM42 TMEM47 TMEM65 TMEM8B TMEM9 TMEM97 TMEM98 TMLHE TMOD2 TMPPE TMPRSS13 TMSB15B TMTC2 TNC TNFRSF19 TNFRSF25 TNFSF4 TOP2A TOR4A TOX TPM1 TRAF5 TRANK1 TRIB2 TRIL TRIM45 TRIM55 TRIM8 TRIQK TRNP1 TRO TROAP TRPC1 TRPM4 TRPS1 TSHZ1 TSPAN15 TSPYL5 TTBK2 TTC33 TTLL1 TTLL7 TUB TUT4 UACA UBASH3B UBE2C UBL3 UGT3A2 ULK2 UNC45B UNC5B UNC5C USP28 USP51 VAMP1 VAMP4 VANGL2 VASN VIM VSIG10L VTCN1 VWA2 VWA5A WASF1 WASF3 WDR35 WDR54 WDR86 WFIKKN1 WIPF1 WIPF3 WWC3 XTBD1 XXYLT1 YAP1 YEATS2 YPEL1 ZBED8 ZBTB44 ZBTB8A ZBTB8B ZC3H12C ZC3H6 ZC4H2 ZFP14 ZFP37 ZFP90 ZHX2 ZKSCAN8 ZMAT1 ZMIZ1 ZMYM3 ZMYND11 ZNF100 ZNF12 ZNF124 ZNF132 ZNF138 ZNF175 ZNF181 ZNF182 ZNF185 ZNF189 ZNF197 ZNF214 ZNF248 ZNF25 ZNF250 ZNF251 ZNF253 ZNF273 ZNF280D ZNF286A ZNF302 ZNF318 ZNF343 ZNF354C ZNF358 ZNF391 ZNF395 ZNF429 ZNF43 ZNF430 ZNF445 ZNF449 ZNF462 ZNF467 ZNF496 ZNF501 ZNF503 ZNF506 ZNF512 ZNF514 ZNF516 ZNF519 ZNF521 ZNF550 ZNF555 ZNF559 ZNF568 ZNF594 ZNF606 ZNF607 ZNF608 ZNF618 ZNF621 ZNF629 ZNF641 ZNF660 ZNF680 ZNF682 ZNF699 ZNF711 ZNF714 ZNF730 ZNF737 ZNF775 ZNF785 ZNF821 ZNF827 ZNF844 ZNF846 ZNF862 ZNF90 ZSCAN2 ZSCAN30 ZSWIM6 ZXDA
